Source: Rummagene, which extracts columns of genes from supplementary tables. Genes are given as human symbols even where the study used another organism, and not in the table's order.

Genes (25): ACSL6 ARHGEF11 C3 CLDN5 CSF2RA DDR1 EGF FAS FZD3 GRIA4 GRM7 HR IL1B IPO5 LPL MLC1 NOS1AP NRG2 PCM1 PPP2R2B RPGRIP1L SLC1A2 SRR TBX1 UHMK1
Column: 1471-2105-15-194-S3.doc-0-Gene_ID
Caption: Most SZmiRNAs and all SZGenes are downloaded from Schizophrenia Gene Resource (SZGR, http://bioinfo.mc.vanderbilt.edu/SZGR/), hsa-miR-**3**  Additional file 3SZGenes. SZGenes are collected from 4 literatures  Click here for file

Genes (20): ACSL6 ARHGEF11 DGCR2 FN1 FZD3 GABBR1 GRIK3 HTR4 IL1A LDLRAD4 LPL NR4A2 PIP4K2A PLXNA2 RETREG2 RTN4R SLC18A2 STX1A SYN2 TXNIP
Column: 1471-2105-15-194-S5.doc-0-Regulatory_relation_between_SZmiRNAs_and_SZGenes
Caption: the genes also appear in SZGenes are selected as target SZGenes (see Additional file **5**)  Additional file 5Regulatory relation between SZmiRNAs and SZGenes. Target SZGenes are the genes both predicted by the software Targetscan and appeared in SZGenes  Click here for file

Genes (19): BDNF CNR1 DPYSL2 GCLM GRIA4 GSK3B IL10 IPO5 KCNN3 LDLRAD4 MTHFR NEUROG1 NOTCH2 NRG2 PAM PLA2G6 SLC6A3 STX1A TSNAX
Column: 1471-2105-15-194-S5.doc-0-Regulatory_relation_between_SZmiRNAs_and_SZGenes_1

Genes (18): BLOC1S5 CHL1 CPLX2 DPYSL2 EGR3 FGF1 GAD1 INSIG2 JARID2 KY MAGI1 NPAS3 NR4A2 NTNG1 PCM1 RGS4 SLC6A3 UHMK1
Column: 1471-2105-15-194-S5.doc-0-Regulatory_relation_between_SZmiRNAs_and_SZGenes_2

Genes (22): ARHGEF11 CNR1 COMT DPYSL2 EGR3 FAS FOXP2 GABRA1 GCLM JARID2 KY MAP2 MCHR1 NR4A2 NRG2 PIP4K2A PLXNA2 SHE SLC1A2 SLC6A4 TTL UHMK1
Column: 1471-2105-15-194-S5.doc-0-Regulatory_relation_between_SZmiRNAs_and_SZGenes_3

Genes (20): BCAN BDNF DPYSL2 DRD1 EGR3 ERBB3 FOXP2 FZD3 GRIA1 GRIA4 GRIN1 GSK3B KCNN3 NOS1 NTNG1 PAM PDE4B PLXNA2 RELN SYT11
Column: 1471-2105-15-194-S5.doc-0-Regulatory_relation_between_SZmiRNAs_and_SZGenes_4

Genes (19): ACSL6 EGR3 ERBB4 FOXP2 GRIK3 GRIN1 GRM7 GSK3B JARID2 KY LDLRAD4 NOTCH2 OPCML PAM RTN4 SLC1A2 SYN2 TNF TP53
Column: 1471-2105-15-194-S5.doc-0-Regulatory_relation_between_SZmiRNAs_and_SZGenes_5

Genes (18): CDC42SE2 CHGA DRD1 DRD2 FZD3 GRM3 GSK3B GSR HR HRH1 IL1A MAGI2 NOS1 NOTCH2 NPAS3 NR4A2 PDE4B YWHAH
Column: 1471-2105-15-194-S5.doc-0-Regulatory_relation_between_SZmiRNAs_and_SZGenes_6

Genes (18): BDNF CHI3L1 CNR1 DRD1 EGR3 GABRA1 GRID1 GRM3 GSK3B IL1A JARID2 KCNN3 NPAS3 NRG1 OPCML SCG2 TTL UHMK1
Column: 1471-2105-15-194-S5.doc-0-Regulatory_relation_between_SZmiRNAs_and_SZGenes_7

Genes (14): ARNT CNR1 CPLX2 ERBB3 FOXP2 GRIK3 JARID2 MAGI1 MEGF10 NUMBL PLXNA2 RETREG2 SLC1A2 ST8SIA2
Column: 1471-2105-15-194-S5.doc-0-Regulatory_relation_between_SZmiRNAs_and_SZGenes_8

Genes (20): ARVCF CNR1 DPYSL2 FOXP2 GABRA6 GABRB2 GAD1 GRM7 HTR2A MAGI2 MAGI3 MEGF10 NRG2 PAM PDLIM5 RETREG2 STX1A TXNIP UHMK1 ZDHHC8
Column: 1471-2105-15-194-S5.doc-0-SZmiRNA

Paper: PMC4072616
